Source: Rummagene, which extracts columns of genes from supplementary tables. Genes are given as human symbols even where the study used another organism, and not in the table's order.

Genes (15): ATP5F1B, CALB1, COX5A, CRYBB2, DDAH1, ENO1, ENO2, GAPDH, HSPA5, HSPA8, NME2, PPA1, SAG, SNCG, STMN1
Column: pone.0074439.pdf-6-b

Paper: PMC3764107
